Gene lists read by software from the paper's tables and supplementary files (Rummagene). Names were converted to human gene symbols, whatever the organism studied; row order is not kept.

Genes (61): ABL1 ACHE ACP3 ADH5 ADH7 AKR1C1 AKR1C2 AKR1C3 ALDH1L1 ASS1 AURKA BCAT2 BMP7 BRAF CA4 CDKN2A CLK1 CRABP2 CSNK2A1 DHFR DHODH F9 GALE GATM GRIK3 GSK3B GSS JAK2 MAPKAPK2 MASP2 MDH2 METAP1 MGMT MIF MMP3 NNMT NNT OTC PAH PAK1 PARP1 PDHB PLA2G2A POR PROCR PYGL PYGM RAC1 RBP4 RPS6KA1 SDS SERPINE1 SHBG SRC SULT2B1 TPH1 TPMT TTPA TYMP WARS1 YARS1
Column: dddt-9-349.nxml--Gene_symbol
Caption: of a number of critical amino acid residues in the active site of targets (**Table 2**)  Molecular interactions of PLB with selected potential target proteinsABL1ACPPADH5ADH7AKR1C1AKR1C3Akt1/AktALDH1L1AR/NR3C4ASS1AURKABCAT2BMP7BRAFCA4CDKN2ACLK1CRABP2ESR1/NR3A1ESR2/NR3A2

Genes (16): ABL1 ACP3 ADH5 ADH7 AKR1C1 AKR1C3 ALDH1L1 ASS1 AURKA BCAT2 BMP7 BRAF CA4 CDKN2A CLK1 CRABP2
Column: dddt-9-349.nxml--Target_protein

Genes (9): BRAF CA4 CDKN2A CLK1 CRABP2 CSNK2A1 DHFR DHODH F9
Column: dddt-9-349.pdf-4-BMP7

Genes (6): GSS GSTM4 HSD17B10 HSD17B4 HSPA1A ITGAL
Column: dddt-9-349.pdf-6-Unnamed_1

Genes (5): PYGL PYGM RAC1 RBP4 RPS6KA1
Column: dddt-9-349.pdf-9-PROCR

Genes (6): SDS SERPINE1 SHBG SRC SULT2B1 TPH1
Column: dddt-9-349.pdf-10-RXRB_NR2B2

Genes (7): CCT7 CLPP ERP29 FKBP5 HERPUD1 PPIB STIP1
Column: dddt-9-349.pdf-18-Unnamed_2

Genes (8): CAT FTH1 FTL GPX2 GSR SOD1 TXN TXNRD1
Column: dddt-9-349.pdf-18-Unnamed_8

Paper: PMC4294653
